Gene lists read by software from the paper's tables and supplementary files (Rummagene). Names were converted to human gene symbols, whatever the organism studied; row order is not kept.

Genes (2306): TCP11L1, ATP5PB, PYCARD, SH3BP1, ALDH3A2, SLC27A6, CSF3, TMEM68, CAPN15, LRP12, FZD2, ARHGEF5, SH3RF2, TREM2, DOCK8, PRLHR, SLC12A6, SPIDR, AJM1, GOLGA6L10, TRIM49D2, NPIPB11, FAM209B, CLDN15, PAPPA2, HELZ, ETV5, SIK3, FANCA, PRSS41, AR, ITPKB, SF3A1, ANKRD13A, NPIPB3, PPP1R13B, REPIN1, WNT3A, DOLPP1, MIDN, SMG1, FZD7, MARF1, TPO, PPCDC, ECM1, RAB30, IL36A, CFAP97D1, CIRBP, NPHP4, CPEB4, SZRD1, PIPOX, SLC29A3, ZFR2, GABRA5, GSE1, PRDX1, MAK, IGSF23, DRC12, PCDHA11, ENPP2, SGIP1, USF2, SLCO2B1, HYDIN, AMBRA1, LCOR, GABRB3, ACTR10, APOE, CELF2, NUPR2, AP2S1, ENOPH1, ZNF2, SPECC1, TRAF3, PLEKHG7, LRPPRC, ANGPTL6, VWA8, RNF113A, GLTP, HP1BP3, RAD23A, NOD2, LAMP1, TOPORS, MAP3K9, ACTL10, POC1A, C3, SEC24C, ZNF714, CTSV, ZBED3, DCTN1, ZFP64, EPG5, KLHL21, ANKRD18A, CRYL1, PLEKHF2, PCDHGB2, TTC7A, LRFN1, PHF24, PARVB, STX4, PUS7, REV3L, EPHA7, TSSK6, FSAF1, PIEZO1, SNN, GIGYF1, DRAXIN, GPC1, SBNO2, KANSL3, FBLN2, ENDOU, APOBEC3D, CNTNAP5, AGRP, PDGFRB, PIP5KL1, ABLIM2, PAPPA, PPIP5K1, NRP2, NXF1, WDR25, MDM2, CRAT, FZD1, ZZZ3, HOXA5, ZNF534, SFTPB, SHLD2, RBM5, RBM4B, NEURL3, PPP1R10, TINAGL1, KLF17, FAM156B, COX19, TMEM63C, CARS1, PHLPP2, FBXW2, ERBB2, LCN10, LRRC61, ARFGAP2, PSMF1, TAMALIN, POLD4, DSEL, CMTM4, ADAMTS12, GLIS3, CLP1, MYORG, GAS7, GLIS1, FOXN4, GRM8, GPR161, SGCD, VWA2, CATSPER3, SUN1, MYH1, PCDHGA10, L1TD1, LANCL2, ATP1B2, ZNF750, SULF1, CHST8, TMEM132C, RALY, NTRK1, ASAP2, SLC1A7, CLVS1, KIF2C, PPIL2, ZC3H13, SPEG, PGLYRP3, SOX5, NUB1, JMJD8, NAP1L5, ANKRD29, SPATA18, HERC2, MITF, PRAMEF14, ZBTB40, SHANK2, HCN1, SLC12A3, ARHGEF7, TNN, ETS1, U2AF2, TMC2, CATSPERG, OSR1, ZBTB7A, TPGS2, SYNE4, FCAMR, RAB3B, AGL, SLC43A2, ADAD1, CADPS, MRC2, RORA, FHDC1, RAB11FIP4, ADRA2A, SCGN, ANAPC2, STAB1, C15orf62, MYO1D, DIP2A, PAH, RASGRP2, DAAM2, LRP1, SIN3B, TP53AIP1, CAMK1D, MSRB1, CCDC102B, WNT5A, STRC, KSR2, FANCI, MPDZ, DNAH12, GTF3C1, MROH2A, HIP1R, PIK3C2G, OPLAH, GLRA3, CCM2L, ADAMTS8, PDE7B, ARHGAP10, PUF60, FAM167A, CRLS1, KRT80, ESPL1, C1S, FAT2, NEK10, ABCC2, GATB, CDAN1, TSPAN33, PIK3CD, PLCXD2, ZNF599, PDPK1, TMEM198, BAIAP3, SRCIN1, AFAP1L2, IL1R2, TRIO, FGFR4, NDST1, SMC4, CERS2, WDR59, FIGNL2, ABCC5, SPRED2, SCRIB, MAP2K3, MYSM1, E2F1, TTLL10, CHL1, EML4, BCL10, ZDHHC11, ZBED4, DOC2A, HCAR3, SLC25A52, CALCR, ZDHHC3, NELFCD, DCDC2C, OR2A25, OR7D2, PDHX, GTF2IRD2B, HTATIP2, TMEM204, TBC1D3G, DMBT1, ZNF696, PNPLA7, VWA1, SLC45A4, EGR1, TIAM1, SYCP2, SLC25A44, PARD3, GPC6, NOL9, CHRNB1, SLX9, CHERP, TMEFF2, GP1BA, CLSTN2, TBXA2R, ATL2, BUB3, NFIX, HSPA1B, PARP2, RNF207, RASSF4, OVOL3, CHML, NOTCH3, PSTPIP2, WIPI2, LCN15, FCHO2, BRF1, TC2N, ANKRD13B, TRMT44, HIP1, GAK, OGFOD3, TRPM1, COL4A4, LEFTY2, DPY19L1, DNAH11, KIF5C, SACK1A, KIRREL3, DMC1, MYBPC1, RBSN, CD247, NADK, TRAP1, HLCS, TMEM41A, ANXA9, CGN, RNFT2, CARMIL2, SKAP2, CDCP1, WDR82, ZNF653, CFB, ANKRD13D, ACIN1, GALNT8, ABAT, CISD2, PTPN14, BHLHE40, S1PR5, LNX1, EIF3E, TEFM, TMEM272, WDR91, TEAD3, FEM1A, IRS2, ZNF341, TSC2, TPM3, IGFBP3, NTNG2, TBC1D3C, ABL1, ZNF785, COL4A1, HSPA12B, PFKFB2, RASA4, DFFB, DPF1, DNAH2, SORL1, LYST, PLEKHH2, AP1B1, AK7, LYPD1, MEIS1, ARMC5, BTD, IRF2BPL, CTNND2, IL16, CELSR1, C11orf58, FAM90A1, TLNRD1, ADCY2, ATG13, TRPV1, ATP11A, EPHB2, ZNF516, KIF21B, LRP2BP, TMEM132D, HDLBP, TSPAN16, TSR1, EGFLAM, GNA12, MYH2, AKR1B1, PAX4, RGMB, SDC4, MMAB, RGPD5, SURF4, ITPR2, DNAH1, CENPV, RAPGEF1, PDE4C, FOXD4L4, TMEM200C, BAZ2A, TRIM2, HSPA4, TPCN2, LRRC25, EHD1, CNNM4, HOMEZ, RASGEF1A, CCNP, EFCAB5, ADGRE5, CALCRL, ABL2, TYW1B, CTAGE1, CDKAL1, FLT4, PRDM16, BBX, C13orf42, RPL3L, ZNF440, FAM78A, OTOL1, ACE, THSD4, OBP2A, NPIPB13, CASQ2, LCNL1, TK2, SVIL, LDHD, BDH1, CDKL3, B3GNT2, CFAP44, KCNH7, ENGASE, SPDEF, HSD11B2, OSCAR, IL6R, NOMO1, ELK4, AKT2, EIF4E, BRD9, DCST1, NOTUM, SPATC1L, MIIP, NIN, RCAN2, PCDH19, STRN4, SHMT1, PRDM14, CLDN19, CXCL12, SSBP3, ADAM22, ZC3H12D, AQP3, ZNF331, XIRP2, PRDM6, SHD, PLXND1, NME9, NCOR2, PPP4R1, SLCO4A1, SUFU, PRDM2, SDHA, TRANK1, SLX4IP, ZDHHC23, KLK6, ZDHHC8, OLFM1, DGCR6, ATP8B1, MYL12A, LGI3, ZNF407, SFMBT2, RARB, DACT3, DNAH3, ARHGAP40, AMER3, RECQL5, JPH2, ERVV-1, SLC49A3, MZF1, CXXC4, MGMT, POTEF, ZBTB24, CEACAM8, UBP1, CBS, DRAP1, WDR19, PFKP, ZNF609, USP40, RASGRF2, SMIM31, PTPRH, TMEM143, UBE3C, CCDC92, APC2, IGFBP5, FRAS1, C1QTNF6, COXFA4L3, SLC12A7, ZNF511, ENTPD6, SH2B3, CRX, ZNF682, SLC8A3, MAML3, SPPL3, SHROOM3, SPMIP3, RBM46, BRD4, FLCN, PHF21A, DMRTA2, RBM33, SPRING1, RILPL1, TPCN1, CACNB1, SHKBP1, TNS3, OTX1, ZSCAN5B, PEX13, FXN, PCBD1, TBC1D4, PLA2G4C, FAM177A1, IRX5, DNAJC5G, SMYD3, CCL17, LIPC, SSTR5, LRRC8D, ENPEP, PLAAT3, ARHGEF40, FAM168B, LDLR, MAU2, RAD51C, SMIM5, MYLK4, ZFAND3, FSD2, HTR3A, ELMOD3, CHST15, GRID1, PTPRG, CLCN6, ATP6V0D2, SBNO1, C4orf51, CDC5L, LPAR2, WASHC1, RIN2, MKX, RBMXL2, ASNS, PGGHG, RHCE, TIMM44, REL, PRKDC, FAM89B, GRAMD1B, RAPGEF3, CAMSAP3, ACKR3, JOSD1, PCARE, PTK2, UNC5D, DIRAS3, IL17C, KIF17, IP6K1, AFDN, SPHK2, PRMT2, SULF2, TRRAP, POC5, MLLT6, TRAF4, KLHL35, JAG1, NF2, POLR2C, SNRPD2, CIT, NMRAL1, CDX2, KCNK9, PLA2G4D, GAPVD1, QRICH2, ITIH4, SOX30, UBE4B, RNASEH2A, LRFN2, NBEAL1, TGM4, XYLB, ICOSLG, ZNF716, SIRT7, BNIP3L, C5, DPP9, SBK3, BUB1B, ZNF624, MRPL21, HMOX2, POM121, NCS1, SLC38A12, TRIM50, SLC25A29, TFDP1, SMU1, ABHD2, DEPDC7, PPP1R9A, KLF4, NR2E1, CDC27, SLC35G5, CCDC71L, ERN2, PTPRE, KIF24, CBARP, STAC, NLRP11, UVRAG, CHTF18, ITGAD, VWA5B2, PACS2, MADD, TMEM38A, C16orf89, RNPEP, CHPF, MMP17, EIF3A, MPPED2, ACSF3, MDH1, MTOR, EPHA10, AIDA, KHSRP, ACTL7A, PLB1, PPIL6, CYP4F11, BEND5, ERG, TRPV6, MTPAP, KCNC3, ZFYVE28, DLGAP1, AMIGO3, VPS13D, FOXC1, CNDP1, KIAA2013, SLC12A8, KY, ARHGAP22, CRMP1, ATG9B, SEPTIN9, GAGE12D, TMEM51, ZNF598, SLIT3, IFIT1B, EPHB6, THUMPD3, OOSP2, TCF25, USP20, KIF21A, MDC1, PYCR1, CHPF2, TMPRSS9, FGFR1, DIDO1, RNF6, PGLYRP1, ICE2, DNAH10, MCHR1, AFF3, FAM236A, CFTR, DPH1, USP35, DPP6, RPS6KA2, IRF4, ANKRD11, GLYCTK, ARHGAP45, FCSK, SEL1L3, FOXK1, SPARC, GATAD2A, MYO18B, INMT, ZNF398, EIPR1, BCAR1, EIF4H, AP2A2, FZD5, BLCAP, ADRB1, ULK3, MAP2K2, ANO2, ARMH2, POSTN, DACH1, ATP8B3, C1orf167, MKS1, USP17L1, DOCK5, ATXN7L3B, ANKRD30BL, CIMAP1D, RYBP, FAM90A12, LAYN, CHID1, PCDHB1, FTO, TGS1, ZNF687, TCEAL9, NHSL3, TCP10L, EGLN1, CHP1, RAB3D, GAD1, SSH1, EML3, GABRR1, GRIN3B, C11orf16, BACE2, SLC35F5, CCDC85C, GK3, TBC1D16, NR0B2, KAT2B, DMRTB1, ZMIZ2, EGFL7, PLEKHN1, ARL6IP5, CHRNA2, DYRK1A, TDRD1, CPT1A, IKZF3, MTSS2, KCNMA1, THSD7A, HTRA1, IL5RA, SLC9A8, MAT1A, MRPL55, HSPA1A, LPGAT1, TEDC1, DEPDC5, EBF1, ANKRD63, CLCNKB, GREB1, FARSA, OLFML2A, SMARCD3, ELAVL1, NCF2, RRP1B, KDM3B, TRERF1, MGRN1, PPP2R2C, SLC22A5, CHAF1A, ENTR1, CELA2B, EIF2S1, GPR85, RAPGEF4, ODAPH, GLIS2, SLC20A2, IFITM10, LIME1, ADAMTSL1, MBNL1, MAPK8IP3, TNXB, MAPKBP1, SH3TC1, RHOU, CAPN2, RHD, ADAMTS1, MR1, XPNPEP1, ELK3, FRRS1, CORO1A, GLI4, STK11, FAAP20, CCDC166, ADAMTSL5, SLC6A1, KRT27, BCAR3, METRNL, DMPK, CXXC5, APOL5, TRPC3, DYNLL2, RELCH, CCDC61, UBE3A, CLPSL1, ZNRF3, MIER1, FLT3, CFAP251, SNAP23, CDH23, LAMB2, PAX2, NTRK3, ADAMTS10, DOCK4, CD8B2, ARHGAP25, FRY, RDH12, FGD5, MYO5A, MAST2, VAV1, PCDHGA5, MUC16, SERPINB2, OAS3, ACAP1, ZNFX1, TNPO2, DGLUCY, SEC61A2, GPC5, ARNT, DIP2C, LSM4, MYOM2, BRD3, NOMO2, RASA4B, LRRTM4, SH2D4B, UBASH3B, MICAL3, NAT10, AKAP10, PUS1, FAIM, CAMK2G, SEPTIN4, SRPK2, DNAH7, ONECUT2, PDCD1LG2, ELN, CSPG4, SCYL3, HEXA, SGSM1, JMY, MPHOSPH8, GATD1, TGIF1, TFR2, ZNF195, SLC2A6, ZBTB46, TSHZ1, TMEM163, NDUFAF8, CFAP52, VASN, GPR146, MMD2, SLC37A1, PCNT, TNNT3, PXDN, PCDHA2, GRIP2, NFASC, COG1, ITPR1, FGFR2, CBX2, CYP3A4, PKP4, HAPLN3, SGK2, HDAC4, FAM193A, STK25, SZT2, SLK, SELENOM, KCND2, AMOTL1, GATAD1, ZCCHC14, KLHL31, SIRAL2, SLC9A4, TBCE, TRPC4AP, HPN, H4C7, HSD17B3, C19orf44, BIRC6, ENTREP2, PDE12, ABCC1, MYOCD, ADAD2, MGAT3, ASIC3, DENND5B, ARID5B, ZC3H18, MS4A15, DUS1L, CRISPLD2, AGO2, MCF2L2, EFTUD2, CAP1, CARD14, CELF3, CAST, TPSG1, FADS1, CLASP1, NOC3L, LMO1, ABLIM3, YTHDF2, PPM1K, NDRG2, PKP3, TCEA3, NUP93, ABCB5, DYNC1H1, ZNF414, ITIH2, DOCK1, CORIN, NLRP12, MAPK13, STON2, UNC13A, CFAP61, CTXND1, TNK1, ANGPTL4, VIPAS39, MOGAT3, UBE2L3, TLE2, MSL1, HPS3, CLEC18A, KMT2B, COL9A2, SGK1, GFPT2, P4HB, RNF217, PID1, LAMA1, UBE2E3, THBS1, TEK, PREPL, ATP2A2, GRIN2B, FAM186B, ECI1, SUGP1, PRKCI, QTGAL, TREML4, HES2, CD7, SBSN, CSK, GRAMD1A, CLDN18, FGD3, LITAF, FOXO3B, EVI5L, ESX1, SESTD1, GPR78, ELF3, CLTCL1, BCL2L11, RIPOR3, IMPG2, PLIN5, SOX13, SYNE1, TRIM63, PLA2G6, HIPK2, NYAP1, FREM2, CIDEC, POTEJ, STX11, SH2D3C, MAP1LC3B2, LARGE2, RBBP6, NKX3-2, RSRC2, THBS3, SPTBN5, SLC23A2, GSAP, TRIM16, IKZF1, TMEM265, TOLLIP, TP53RK, ACSM3, SCHIP1, STARD13, NBEAL2, HJURP, ZNF710, ZNF135, FFAR1, XXYLT1, RANBP17, MMACHC, KIF3A, MYRFL, DDX11, ACAD8, PIM3, RNF183, FURIN, FFAR2, SNX33, EXOC5, RGPD6, ALKBH1, PRP4K, SHROOM2, CST5, ZAR1, CCS, PER3, CUL2, PLXNB2, MAP4K1, ACTN2, RBL1, ALPG, SPON1, KDSR, RFX2, FLNC, ASCL2, MRGPRF, E2F4, BOK, RANBP3L, PDXK, PTPRD, MPRIP, GAL3ST3, LIN28A, EFEMP1, KCNG2, ETS2, TMEM8B, HRH2, SEC61A1, SPG7, NCAM1, CDK6, PCCA, LMTK1, ISL2, ENPP7, MKNK2, BIRC5, COX7B, TRPM6, PPARGC1B, PIP5K1C, NMD3, NAA16, ERCC2, SERPINB10, DND1, PHYHIP, FOXO3, UROS, VMA22, PPP1R18, LGALS9B, TANC1, RNF13, NLRC3, WDR76, SLC26A5, DIO3, TMTC2, POLD1, DST, VPS9D1, CCNE1, RUBCN, KIF6, PACSIN1, OTOF, FBLN1, COLEC11, C1QTNF4, CLSTN3, H6PD, CIITA, CPN2, ELAPOR1, ZNF573, PITRM1, NHLRC2, CUX1, NUP210L, SPATS2L, POLR1B, LGR4, KRTAP10-5, WBP1L, PDSS1, GATA6, CROCC, EIF2AK4, SLC25A42, ZNF236, TRIML1, SLC75A1, TMEM130, NICOL1, NLGN2, CD81, CLN8, FAM171A1, OAS1, ZFP82, NPIPA3, TTLL11, RNF157, GRIN2A, AFAP1L1, IRX6, RASSF5, PCYT1A, ATRNL1, CACHD1, SERPINB12, ADCY9, HIC1, HACE1, GALNT10, CCDC144A, NEB, FHAD1, PABPC4, CEACAM5, CDC14B, USP43, ST6GAL1, TNRC6B, FLNB, COX7A1, TACC2, ADISSP, DNAH9, HOOK2, WFDC6, MMP19, LRRC27, LMO2, MARK3, SPTB, ZNF43, GGT1, SIPA1L1, SUPT6H, DUOX2, LHX5, PARP1, NKD2, STK38, ASPG, UBFD1, ACSBG1, SLC7A2, ZNF865, SBF1, BCL2L14, RASGRP1, MYO7B, P2RX4, GNAS, RAET1G, RBM44, GIT1, RECQL4, PAX7, HIVEP3, KIF20A, MEGF11, PGAP2, ORMDL3, DAZAP1, DCBLD1, LRFN5, DBNL, UBE2G2, SSTR4, AK8, CLEC16A, NEDD4L, TANC2, CHST1, FUBP3, RUNX1, USP42, KBTBD13, GATM, TRIM71, ACTN1, SH3RF3, DNAH5, CMTM2, CIBAR2, COL6A6, CLMN, HRH3, MAN2A2, ZNF317, COL4A2, NXT2, PCYOX1L, DNER, URB1, CILK1, NTM, CALHM2, CDK15, HOXB3, SLC25A11, PTGFRN, PSMB11, FOXN3, ESYT1, PAFAH1B1, SCAMP2, PCDHGA9, EEF2K, JPH3, CACNA1H, DNAAF5, LYSMD1, SLC22A12, RNF4, HRH1, ADM2, ALDOA, EML1, C5orf24, TMC6, FGF19, PTPRJ, SCGB1D4, RNF34, NFKBIB, SLC34A2, DOP1B, FCGBP, KCNA4, INCA1, PEG10, SOX3, FBN3, CCDC170, AK3, LDB3, GAGE13, MOV10L1, GRAMD2B, GPR12, KLHL6, COL27A1, SETD9, SIRT6, MPPED1, CFAP43, TJP3, TMED6, CSF1, BPIFB3, MKI67, SLC37A3, TMEM87B, KRT4, CRKL, OR8D1, SYNJ2, COL6A3, GRM6, MLEC, MLC1, CLPTM1L, VAMP5, ST6GALNAC1, BPI, TPH1, NPIPA5, CRK, PLCB1, IZUMO1, PI4KA, COL22A1, CAPN9, ANKS1A, PXDNL, SERINC5, DNAH17, ITIH1, WWP2, SCP2, CCDC38, PNPLA5, ADA2, HIVEP1, MAML1, CENPH, CSNK1D, DGAT1, PEAR1, UNC79, SMYD4, RIPK4, CIC, ZMAT3, XPO6, PTPN6, GAB1, SEC14L1, YY1, CHD5, RAB36, MAG, IFT43, ZAN, ZC3H4, PTK6, GFOD2, GHR, SNPH, CCL23, ATP1A3, RSPH3, PKD1L2, ZNF878, RND3, ANXA13, ZFAT, SEMA4F, LEKR1, NARF, ZCCHC24, IRF8, NPIPB4, DUSP29, FKBP5, PDE3A, TMED8, NOX3, GNGT2, PLXNA1, WDR7, NFATC1, TNIP3, HHIPL1, GM2A, GRIK5, FYN, XCL1, AXIN1, KRTAP16-1, STX8, CACNG2, DAPP1, OR10G7, PRTG, HRNR, PTEN, TMEM14C, MX2, MYF6, C17orf67, R3HCC1L, PRR14L, TWIST2, TPPP, B3GALT5, GPR17, CEACAM7, PHLDB2, TRA2B, PSMD3, NPAS3, RSPH10B, ANO4, NCR1, ERAP1, PNPLA2, LINS1, SRCAP, ZBTB38, DTX2, MATR3, RPL27A, USP24, FXYD3, LAS1L, ITSN2, FOXK2, HPS1, CCDC40, RAP1GDS1, SMG5, KDM4C, RAB8A, RNF128, ATP1A4, NTRK2, GLE1, LMF1, CD300LF, SFTPC, ZBTB18, AXL, CLUH, ZNF462, HTR4, LYN, ATP6V1E1, CUBN, DCLK2, PLEKHG4B, BRD1, ATP7B, MED24, HMCN1, STARD9, SOX15, IDI2, TRIM25, PROX1, TMEM88, MYH10, TOX2, EPC2, STAU2, FILIP1L, NEK9, ARHGAP39, KCNMB3, DCLK1, LDHAL6A, SYTL3, CDH6, EMC8, MAP3K7CL, ZNF831, RBPMS2, NGEF, SENP2, EHMT1, BIK, WNT5B, MET, PRR18, REXO1, POPDC1, ZNF574, SLC1A2, CADM4, USH2A, DPF3, BICD1, IGF2R, PKP1, CST8, GRB10, DLG5, SLC29A4, CTCF, ANK1, SLC44A1, GALNT15, LARS2, DHX58, NMUR1, NLRP7, UHRF1, LRIG3, ARFGEF2, PHPT1, ZNF490, FBRSL1, GRM3, GATA4, MEI4, KIF26B, CALML3, LAMC2, ZNF578, MAPK15, PRPS1, CHAT, GOLGA3, PRICKLE1, CCDC30, TGM1, DICER1, TMEM131L, MCM2, RIMS1, FAF1, MAD2L2, MSC, XYLT1, SLC39A13, DGCR8, TDRP, GLG1, TGFB3, BMP2, DNAJB5, PCDHGC4, PTCHD3, HCLS1, DDC, GAGE12C, ABCA1, TTLL6, KDM4B, CLTB, MACROH2A1, KIF1B, VKORC1L1, KATNIP, DZANK1, FER1L5, DSCAM, MAP3K6, SAXO1, POLR1H, TPD52L2, NAIF1, PSMG4, PPFIA4, GPR153, PLAT, TRIB2, SLC26A1, ACSM1, THBS2, LRMDA, ANKFY1, ZNF541, GRHL3, R3HDM2, SMIM23, PCDH11X, PIWIL1, KCTD9, ENG, SLC24A3, RTN4RL1, ZNF335, MYCBPAP, GGT6, MYO16, GMPPA, CYFIP1, PSME4, HEY2, METAP1, TSPOAP1, ROCK2, PCDHA6, CTSE, MEF2C, COPS6, JAKMIP1, MIPEP, ARID4A, UBE3B, ALDH2, RGS12, EFHC1, TTLL5, IGBP1C, MAEL, CAD, BCL11A, ADCY5, ATF6, GPAA1, KIF23, GRIK4, SAFB, ATP6V1B2, ZFHX3, ARMC3, HTR3B, P3H3, PPP1R37, PROM2, PDE4B, STK32C, ASCC2, MTHFSD, MAVS, MAB21L2, EPN1, CSTF3, TNFRSF11A, RCN1, ZNF365, NR2F1, TMEM178A, KMT5B, OSBPL7, GOLGA6A, TMEM92, BTBD9, UBXN6, SCMH1, MIEF1, MAP2, WDR97, TTLL13, CA5A, IL17RA, FKBP6, PDK1, CARM1, DCHS1, VWA3A, CHST6, CCBE1, EFEMP2, RFX1, PAX8, KRTAP8-1, MLXIP, LACTB, PERM1, ROBO1, FAM86B1, KNDC1, NCK2, GPR37, ARMH4, GBX1, LGALS3BP, CSGALNACT1, STC2, NALF1, PCDHGB4, STPG1, FMN1, CRIM1, FBN2, TRIM41, NAPSA, PKD1, SDS, DPYSL2, KLF16, CDKN1C, TRPM4, GPHRA, PTX4, DDX60L, F8A1, CPNE1, UMODL1, HAUS5, APLP1, IGLL1, POTEE, FBXO15, TRPM8, MAP3K8, OLFM4, C1orf174, ZBTB39, C1orf105, ARHGDIB, NUDT19, OR9K2, APBB1, OAS2, CLBA1, INPP5E, GRM1, ITPK1, ARPP21, FAM131B, SACS, IKBIP, PDE11A, PIK3CG, RGCC, NMUR2, KIF26A, CACNA1D, PRKAG2, WRNIP1, SNX20, ANKRD2, SLC35F1, HSPBAP1, PGLYRP2, CCR4, TBC1D9B, H1-7, SEMA6D, RTL10, RBPJ, EP400, KRT33A, PALMD, PARD3B, ABCA4, AIFM2, SYT4, CEP164, BANP, NLRP2, PDIK1L, PDZRN3, SHISA6, RSPH14, RNF44, DUSP22, DLGAP4, MCUR1, MAPKAP1, TRPC7, FBXL22, KRT23, GABBR2, TRIM67, ZSCAN22, POU3F4, SIM2, KLF6, GIT2, DDX24, CDC42BPA, SV2B, CLDN14, CTIF, ARHGAP28, LILRB3, PABPC3, GAS2L1, STMP1, AMBP, CFAP46, PPP1R13L, PABPC1L2A, PTPRU, HSF5, SCIN, ARMC9, DYNC2I1, TRPV3, PNO1, SPDYE15, CILP2, PER2, CSMD3, CREB3L2, SEMA5B, PHRF1, SPTBN1, CSTL1, GLYR1, FBXO21, SLC2A8, FAM241B, TBC1D2, PNKP, RET, LAMA5, FKBP15, AHRR, MARK4, IRF1, NAGA, SSR1, PCID2, TERT, ACSL5, GTF3C4, CELSR3, FSTL4, HIF3A, COL2A1, ITGB7, ORAI3, MROH5, VIPR2, CALU, JAML, MAP3K21, SLAMF8, NR1H4, ABCC8, AP5B1, HNRNPM, ASPA, HERPUD1, CGNL1, NDUFV1, EPHB4, COXFA4L2, HHLA1, FEZ1, RBMXL1, EPS8L3, ZNF160, KLF15, TPTE, ZNF792, CRELD2, PCDHA8, PTPN7, SERPINF2, SNX30, STOM, MBIP, GTF2I, CUL1, PKNOX1, ABCC3, RASAL3, SLC9A2, RANBP2, LRRC28, UGT1A7, TNFAIP2, SHC2, AGPAT3, TRAPPC2B, SLC6A2, MUC5B, IGF1R, SLC6A14, BORCS5, BRPF3, ICAM2, KCNK2, POMT1, RANBP3, CDC34, LAMA4, COL5A1, SEPHS2, NEDD9, KDM2A, LYAR, LRP4, TTLL4, SRPK1, ZG16B, PHLDB3, SLC35B2, SYT5, KIF3C, PCDHA13, POLR1D, GCM1, CLDN16, KIDINS220, CELSR2, TENM2, NRDE2, ATCAY, PPARA, VGLL4, VARS2, MICALL1, RXFP3, KCNQ2, FAM120A, PAX1, SLC5A10, TENM3, SLC7A14, SOX6, ROR1, ACHE, DCP1A, PACRG, JAK3, DISP3, NUPR1, TET3, XKR5, PLD3, NPAS2, SPMAP1, TSPEAR, AMIGO2, RALBP1, TLN1, PHACTR3, ZBTB8A, TECTA, SPRR2D, SLC67A1, FTCD, OR2M2, UNC45B, SMARCA2, ADI1, FLNA, CDK5RAP2, ERICH1, GUCA2B, MUC4, ZNF423, PLCE1, UHRF2, OTUD6A, ADGRF3, KCNS3, DOHH, HELZ2, MROH9, B4GALNT3, HOXA3, ANGPT4, HPCAL1, CDK11B, RXRA, ABRAXAS1, DNAJC5B, ESR2, FBXO17, SLC35E2B, DNAL1, AXDND1, PAOX, CPAMD8, SETD1A, UQCRC2, RYR3, FAM120C, ANO3, RAB3GAP1, HOXB7, CELF4, SEC16A, KIAA0513, PCNX2, ABCB7, NAP1L4, SCN1B, ALPI, ECE1, SYT15, OR14I1, DMBX1, PRKAB1, LRRK2, C17orf75, WWC1, LRRC37A3, HADHA, CREB5, SPTBN2, IFITM3, ACRBP, SLC6A3, LDLRAD4, ZNF497, TMEM25, NPS, PDE8B, LARP1, TTLL2, MFSD2B, TSPAN11, GBP1, CA10, KDM4F, HSF2BP, HYOU1, EFNA5, SUSD1, ZNF701, ADARB2, NOTCH1, PIK3AP1, ANKRD33B, DNAJC7, MYO5C, DSP, ESM1, CDHR1, FMNL3, TECPR2, RGS6, MFSD6L, KRT5, DHX37, CCDC177, INCENP, DHCR24, SYNE2, KIAA0232, SH3PXD2B, DOCK2, GOLGA8B, SH2D1B, FARP1, EDAR, TTN, DSCAML1, APPL2, IFT140, SNRNP200, TYRP1, BPIFA2, MICAL2, SYNPO2L, ECI2, HAUS8, DRC3, COA8, MCRIP1, GREM2, TTYH3, GPR132, PKMYT1, NR2C2, ABCF2, EXOC3L1, CRTC1, FAT3, ZNF608, RAP1GAP2, LONRF2, RYR1, MEGF8, FAM184B, IL27, SCPEP1, PNLDC1, ELMO1, OTULINL, ASH1L, HESX1, PLXNA4, TRPC1, SIK2, DOCK6, MX1, MAOA, SLAMF6, IQGAP1, MAST1, APLP2, TIAL1, LRP1B, TMEM273, DNAJC17, AP3M1, DLK1, TBX3, CFLAR, ADAMTS7, TET2, PRR23C, DIS3, KCNF1, FOXJ2, NWD1, TAFA5, DZIP1, UBIAD1, ANO8, OR5D18, ALOX12B, PLEKHA7, TUBGCP2, HAVCR2, GALNT2, LRRC8A, TM9SF1, LONP2, CD9, CHD9, KIF5A, TMCO4, SPATA3, CDH11, ELFN2, ANK3, ADGRF5, IDH3B, COQ8A, CACNA1C, INO80D, FNDC3B, TTC28, ING5, CDK10, TUBGCP6, SERF1A, SCN5A, EZR, FAN1, POP7, OR10A4, ARHGAP23, AKAP12, H2AZ2, DDX43, PLIN4, ERICH3, SOBP, LTO1, MCTS2, ITIH3, SLC13A2, MYO15A, KREMEN2, SYNPO, ITGA1, HEG1, SLC15A3, C1orf115, LGI2, ANKS1B, LRRTM3, SHE, HNRNPC, ABLIM1, TXNDC11, WFDC5, EIF3B, KIF1A, ZBTB2, VPS26C, LY6E, IFNLR1, THSD7B, CD6
Column: 13148_2026_2090_MOESM1_ESM.xlsx-CHD-vs-Normal_dmr_filtered_anno-Unnamed_12

Paper: PMC13041326 (part 2 of 2)
